Paper: PMC8431970
Source: Rummagene, which extracts columns of genes from supplementary tables. Genes are given as human symbols even where the study used another organism, and not in the table's order.

Column: fnins-15-698967.nxml--Unnamed_0
Caption: primer sequences of the top 5 up-regulated and top 5 down-regulated are shown in **Table 1**  Primer sequencesCHRNA6CEBPβPDE2ATM4SF4KLHL38ICAM40IT3CRHBPPYY0LFM4
Genes (7): CHRNA6, CRHBP, ICAM4, KLHL38, PDE2A, PYY, TM4SF4
